Paper: PMC6959017
Gene lists read by software from the paper's tables and supplementary files (Rummagene). Names were converted to human gene symbols, whatever the organism studied; row order is not kept.

Column: jcav11p0893.nxml--Genes
Caption: Table **1**  The summary of expression profiles of DNA sensors and downstream molecules and their correlations with cancer stages in CRCALRsIFI16STINGDAIDDXsDHXsDHX9DHX36DDX60IRF3ASCIL-18
Genes (8): STING1, IL18, IFI16, IRF3, DHX36, DDX60, DHX9, ZBP1
